Paper: PMC8688465
Gene lists read by software from the paper's tables and supplementary files (Rummagene). Names were converted to human gene symbols, whatever the organism studied; row order is not kept.

Column: 42003_2021_2952_MOESM3_ESM.xlsx-Figure3c-Postively_weighted_genes
Caption: the adult human cortex can be obtained from the raw Seidlitz et al.45 dataset (https://static-content.springer.com/esm/art%3A**1**)  Supplementary Data 1
Genes (1149): AACS ABCC8 ABHD14A ABHD17C ABHD8 ABR ABRACL ACOT4 ACTA1 ACTL6B ACTN1 ACTR3B ADAM11 ADCY1 ADCY2 ADCYAP1 ADD2 ADGRB1 ADGRB2 ADGRB3 ADGRL1 ADGRL2 ADRA1B ADTRP AGAP2 AGBL4 AKAP5 AMER3 AMPH ANKRD34A ANO3 ANXA11 AP1G2 AP1S1 AP1S3 AP2A2 AP3B2 AP4S1 AQP9 ARC ARF3 ARF5 ARHGAP10 ARHGAP20 ARHGAP26 ARHGEF12 ARK2C ARL15 ARL4A ARL4D ARL9 ARMC9 ARRDC1 ASB2 ASB6 ASGR2 ASIC2 ASPHD2 ASTN1 ATCAY ATF7IP2 ATL2 ATOH7 ATP1A1 ATP23 ATP2B1 ATP2B2 ATP2B3 ATP6V1A ATP6V1C1 ATP6V1G2 ATP8B1 ATRNL1 ATXN7L3 AUNIP B3GALNT1 B3GALT1 B3GNT4 B4GALNT1 B4GALT6 B9D2 BAG4 BAIAP2 BAIAP2L2 BAP1 BBLN BBS1 BBS12 BCL11A BCL7A BDNF BEGAIN BEX2 BEX5 BFSP1 BHLHE40 BICDL1 BID BMAL1 BMAL2 BMERB1 BMPER BRINP2 BSN BTBD2 BTBD6 BTC C11orf87 C12orf43 C1orf115 C1orf21 C1orf216 C2CD2L C2orf80 C2orf81 CA10 CA11 CA7 CABP1 CACNA1B CACNA1C CACNA1D CACNA1F CACNA2D3 CACNB1 CACNB2 CACNB3 CACNB4 CACNG3 CACNG8 CADM3 CADPS2 CALM1 CALM3 CAMK1 CAMK1D CAMK1G CAMK2A CAMK2B CAMK4 CAMKK1 CAMKK2 CAMKV CAMSAP3 CAMTA2 CAP2 CARMIL2 CARTPT CASQ1 CBFA2T3 CBLN4 CBX6 CCDC181 CCDC24 CCDC3 CCDC34 CCK CCKBR CCL28 CCNA1 CCND2 CCSER1 CD163L1 CDC40 CDC42EP3 CDC6 CDC7 CDH10 CDH12 CDH18 CDK5 CDK5R1 CDKL5 CDKN2D CDR2 CDYL2 CELF3 CEP170B CEP19 CERS6 CFAP276 CFAP52 CFAP69 CFAP92 CGREF1 CHAF1B CHD3 CHD5 CHGB CHL1 CHML CHN1 CHRD CHRDL1 CHRM1 CHRM3 CHST1 CHSY3 CIART CIBAR1 CIT CITED1 CITED2 CKMT1A CLBA1 CLDN12 CLSTN1 CLSTN2 CLSTN3 CLVS2 CLXN CNIH2 CNKSR2 CNN1 CNNM1 CNRIP1 CNTN1 CNTN3 CNTN5 CNTNAP1 CNTNAP5 COA6 COG1 COL19A1 COL23A1 COL24A1 COL5A2 COL5A3 CORO1A CORO6 CORT CPLX3 CPNE4 CPNE5 CPNE6 CPNE8 CPNE9 CRACDL CREG2 CRH CRLF1 CRMP1 CRY2 CRYM CSMD1 CSMD3 CTNNA2 CTXN1 CUL3 CUL7 CUX2 CX3CL1 CXCL14 CYB561 CYFIP2 CYP26A1 CYP46A1 CYP4X1 CYP4Z1 CYRIA CYS1 DACT1 DAPK1 DAW1 DBF4 DBN1 DBNDD1 DCBLD1 DCLK1 DDX20 DDX25 DDX28 DENND6B DGKA DGKB DGKE DGKZ DHDH DHRS11 DIAPH1 DIO2 DIRAS2 DKK2 DKK3 DLG3 DLG4 DLGAP1 DLGAP2 DLGAP4 DLX2 DMTN DNAI7 DNAJC5G DNAL4 DNM1 DOC2A DOK6 DOP1B DPF1 DPP10 DPY19L2 DRC1 DRC2 DRC5 DRP2 DTX1 DUSP14 DUSP19 DUSP2 DUSP6 DUSP8 DYDC2 DYNLT2B DYRK1B DYRK3 DZIP1 E2F3 EEIG2 EFCAB6 EFCAB7 EFNA3 EFNA5 EFNB2 EGR4 EHBP1L1 EID2B EML6 EMX1 ENC1 ENTPD6 ENTREP2 EPB41L4B EPHA3 EPHA4 EPHA5 EPHA6 EPHB6 EPHX4 EPN1 ERC2 ERICH3 ETS2 ETV1 EXOC6 EXTL1 F12 FAM110B FAM117B FAM131A FAM13A FAM151B FAM153A FAM171A2 FAM171B FAM184A FAM234B FAM3C FAM78B FAM81A FAM89B FBLN7 FBXL16 FBXL18 FBXL2 FBXO16 FBXO33 FBXO34 FBXO40 FBXO41 FBXO44 FBXW7 FBXW9 FEZF2 FGF14 FHIP2A FHL2 FILIP1 FKBP1B FLOT2 FLRT2 FLRT3 FMN2 FMNL1 FNDC4 FOCAD FOSL2 FRAS1 FREM3 FRMPD4 FSD1 FSIP1 FXYD6 FZD3 GABBR1 GABBR2 GABRA2 GABRA4 GABRA5 GABRB1 GABRB3 GABRD GABRG3 GALNT11 GALNT17 GALNT18 GALNT9 GAP43 GAS2L1 GCNT4 GDA GDAP1L1 GDF10 GFOD1 GFOD2 GFRA2 GGA3 GLCCI1 GLS GLS2 GLT1D1 GNPTAB GOLGA7B GPC1 GPI GPLD1 GPM6A GPR155 GPR158 GPR162 GPR21 GPR22 GPR26 GPR61 GPR83 GPRASP1 GPRIN1 GRIA1 GRIA2 GRIK1 GRIK2 GRIK5 GRIN1 GRIN2A GRIN2B GRINA GRK3 GRM5 GRM7 GYPE H2AZ1 HCN1 HDIP1 HECTD2 HECW1 HIVEP1 HIVEP2 HK1 HMGA1 HOMER1 HOMER2 HOOK1 HOPX HPCA HPCAL4 HPRT1 HPS6 HRH1 HS2ST1 HS3ST2 HS3ST4 HS6ST3 HSD11B1L HSPB3 HTR1A HTR1F HTR3B HTR5A HTT ICA1 ICA1L ICAM5 ID2 IDS IER5L IFNGR2 IFT122 IFT57 IGFBP2 IGSF21 IL12RB2 IL27RA INHA INKA2 INPP4A IPCEF1 IQCJ ISLR2 ITFG1 ITPKA ITPR1 JAKMIP1 JAZF1 JPH3 JPH4 JPT1 KALRN KCNA3 KCNA4 KCNAB2 KCNB1 KCNB2 KCNC2 KCNC3 KCNF1 KCNG1 KCNG3 KCNH1 KCNH3 KCNH5 KCNH7 KCNIP2 KCNIP3 KCNIP4 KCNJ11 KCNJ3 KCNJ6 KCNMA1 KCNN1 KCNN2 KCNQ2 KCNQ3 KCNQ5 KCNS2 KCNT1 KCNT2 KCNV1 KCTD1 KCTD16 KDM5B KIAA0319 KIAA0513 KIAA0753 KIAA1191 KIAA1217 KIAA1549L KIF17 KIF21B KIF3B KIF5A KIFC2 KITLG KLF10 KLHDC3 KLK5 KLK7 KNDC1 KRAS KSR2 L1CAM LAMB1 LAMP5 LARGE1 LASP1 LCN15 LDB2 LGI1 LHFPL4 LHX6 LIN28B LINGO1 LINGO2 LIPH LMO3 LMO4 LMO7 LMTK2 LNP1 LNX1 LNX2 LONRF1 LONRF2 LPCAT1 LPCAT4 LRATD1 LRFN2 LRFN3 LRFN4 LRFN5 LRP3 LRP8 LRRC2 LRRC20 LRRC38 LRRC4 LRRC73 LRRC75A LRRN2 LRRN3 LRRTM3 LRRTM4 LRTM2 LTK LY6E LYRM9 LYSMD2 LYZL4 LZTFL1 LZTS1 MAD2L1 MAEL MAFB MAGEE1 MAL2 MAP2K1 MAPK10 MAPK11 MAPK13 MATK MBLAC1 MCHR2 MCTP1 MDGA2 MED12L MED19 MEF2C MEX3B MGAT5B MGLL MICAL2 MKNK1 MLIP MLLT11 MMP17 MOAP1 MOK MORN3 MORN4 MPP7 MPPED1 MRTFA MRTFB MRTO4 MTUS2 MYCBP2 MYO15A MYO5A MYOM2 MYRIP MYT1L NAB2 NAGPA NAP1L2 NARF NBEA NCALD NCDN NDST3 NEDD4L NEGR1 NEIL1 NEK2 NELL1 NELL2 NETO1 NETO2 NEURL1 NEUROD1 NEUROD2 NEUROD6 NEXMIF NGB NGEF NHSL3 NICN1 NIPAL2 NME5 NMNAT2 NNAT NOL4 NOS2 NOVA2 NOXA1 NPAS2 NPDC1 NPFFR2 NPPA NPTN NPTX1 NPTX2 NPTXR NPY1R NPY5R NR1D1 NR3C2 NRCAM NREP NRG3 NRGN NRN1 NRSN2 NRXN1 NRXN3 NSMF NT5DC3 NTRK3 NUDCD1 NUDCD3 NUDT10 NUDT11 NUDT4 NUMBL NWD2 OLA1 OLFM1 OLFM3 OR14I1 OSBPL10 OSTN OTUB2 OVGP1 OVOL2 OXCT1 P2RX5 P3H3 PACS1 PACSIN1 PAH PAK1 PAK5 PBX4 PCDH7 PCDH8 PCDHA11 PCDHAC2 PCDHB10 PCDHB12 PCDHB14 PCLO PCNX2 PCSK1 PCSK2 PDE2A PDE4A PDS5B PDXP PDZD4 PDZRN3 PELI3 PER2 PFKP PGBD5 PGM2L1 PHLPP2 PI4KA PIANP PIM2 PIP5K1B PIP5K1C PITPNM2 PKD2L1 PKIG PKNOX2 PKP2 PLAGL1 PLCB1 PLCL2 PLEKHG5 PLEKHM2 PLK2 PLXNA1 PLXNA2 PLXNA4 PLXNC1 PNCK PNMA1 PNMA2 PNMA3 PNMA8A PNMA8B POSTN POU6F2 PPARGC1B PPAT PPFIA3 PPFIA4 PPL PPME1 PPP1R14C PPP1R16A PPP1R9B PPP2R1A PPP3CA PPP3CB PPP3R1 PPP4R4 PRB2 PRDM12 PREP PREPL PRICKLE1 PRICKLE2 PRKAA2 PRKAR1B PRKAR2B PRKCB PRKCE PRKCG PRPS2 PRR16 PRRG3 PRRT1 PRRT2 PRRT3 PRSS1 PRSS16 PRSS3 PSD PSMG3 PTGS2 PTK2B PTPN3 PTPN9 PTPRN PTPRO PTPRR PTPRT PURG PWWP3B PYCR3 R3HDM1 RAB11FIP2 RAB15 RAB26 RAB3D RAB40C RABL2A RAP1GAP RAPGEF4 RAPGEFL1 RARB RARRES1 RASAL2 RASD1 RASGEF1A RASGRP1 RASL10A RASSF7 RB1CC1 RBM24 RFTN1 RGMB RGS4 RGS7 RHEBL1 RIIAD1 RIMBP2 RIMS1 RIMS2 RIMS3 RIMS4 RIPOR2 RND1 RNF112 RNF123 RNF145 RNF150 RNF208 RNF24 RNF41 ROCK2 RORB RPGRIP1L RPH3A RPRM RPRML RS1 RSPH3 RSPH9 RTEL1 RTF1 RTKN2 RTN1 RTN2 RTP1 RUNDC1 RUNDC3A RUNX1T1 RXFP1 SAE1 SAMTOR SATL1 SCAI SCAMP5 SCAND3 SCG3 SCN2A SCN2B SCN3A SCN3B SCN8A SEMA3A SEMA4F SEMA6B SETBP1 SEZ6L2 SFTPD SGSM2 SGTB SH2D3C SH2D5 SHANK1 SHANK2 SHC3 SHFL SHROOM3 SIDT1 SIMC1 SIPA1L1 SIRT4 SKIDA1 SLC12A5 SLC17A7 SLC1A6 SLC22A10 SLC25A14 SLC25A41 SLC26A4 SLC26A8 SLC27A2 SLC30A3 SLC35D4 SLC35F3 SLC37A1 SLC39A10 SLC44A5 SLC45A1 SLC45A4 SLC4A10 SLC4A7 SLC60A1 SLC66A2 SLC68A1 SLC6A17 SLC6A7 SLC8A1 SLC8A2 SLCO2A1 SLF1 SLIT1 SLIT3 SLITRK3 SLITRK4 SLITRK5 SLN SMAP2 SMCO2 SMIM43 SMPD3 SNAP25 SNAP47 SNAPC4 SNCA SNCB SNTG1 SOCS2 SOCS7 SOHLH1 SORBS2 SORCS3 SOSTDC1 SOX5 SPATS2 SPEG SPIN3 SPINK2 SPMIP2 SPRED2 SPRN SPRYD3 SPTBN2 SPTBN4 SSBP3 SSBP4 SSTR2 SSX2IP ST3GAL2 ST6GAL2 ST6GALNAC5 ST6GALNAC6 ST8SIA3 ST8SIA5 STAC2 STAMBPL1 STEAP2 STIM1 STK32C STMN3 STRBP STUM STX19 STX1A STXBP1 STXBP5 STXBP5L STYK1 SUSD4 SV2B SVOP SYCE1 SYDE2 SYN1 SYN2 SYT1 SYT12 SYT16 SYT4 SYT5 SYT7 TAC3 TACC2 TAFA1 TAFA2 TAGLN3 TARBP1 TASP1 TBC1D24 TBC1D25 TBC1D30 TBR1 TC2N TCERG1L TECPR1 TEF TENM2 TENM4 TESC TESPA1 THBS3 THRB THY1 TIAM2 TIPE1 TIPE3 TMEM106C TMEM130 TMEM132A TMEM132B TMEM132D TMEM198 TMEM200A TMEM25 TMEM268 TMEM59L TMEM63C TMEM67 TMEM74B TMEM81 TMIE TMSB10 TNFRSF25 TNNT2 TOP6BL TPM1 TPST2 TPX2 TRAF5 TRAF7 TRERF1 TRHDE TRIB3 TRIM11 TRIM17 TRIM54 TRIM9 TRIO TRPC4 TSHZ3 TSNAXIP1 TSPAN13 TSPAN17 TSPAN7 TSPOAP1 TSPYL1 TSPYL2 TSPYL4 TTC33 TTC39C TTC7B TTC8 TTC9 TTC9B TUBA8 TUSC3 TWF2 TXLNB TYRP1 UBE2QL1 UBE2W UBP1 UBXN10 UGCG ULBP2 ULK1 UNC13A UNC13C UNC5A UNC5D UNC79 UPP2 VIP VIPR1 VPS13A VPS26B VSNL1 WASF1 WDR54 WIF1 WNK2 WNT10B WNT7A WSCD2 XK XKR4 YJEFN3 YWHAH YWHAZ ZBBX ZBTB18 ZC3H12B ZDBF2 ZDHHC16 ZDHHC23 ZFP1 ZFPM2 ZFTA ZFYVE28 ZNF184 ZNF214 ZNF215 ZNF233 ZNF304 ZNF385B ZNF391 ZNF540 ZNF541 ZNF831 ZNRF1 ZNRF3 ZSWIM3

Column: 42003_2021_2952_MOESM3_ESM.xlsx-Figure3c-Negatively_weighted_genes
Caption: the adult human cortex can be obtained from the raw Seidlitz et al.45 dataset (https://static-content.springer.com/esm/art%3A**1**)  Supplementary Data 1
Genes (1159): AAMDC AASS AATF ABCA2 ABCA8 ABCD3 ABCE1 ABHD17B ABHD4 ABL1 ACAA1 ACAD11 ACAP2 ACER3 ACSL1 ACSS2 ACTL6A ACYP2 ADAM15 ADAM28 ADAMTS1 ADAMTS4 ADAP2 ADIPOR2 ADSS1 AFMID AGA AGO3 AGPAT4 AIF1 AIF1L AIMP1 AK2 AK3 AKAP19 ALDH16A1 ALG14 ALG5 ALOX5AP AMER2 AMOTL2 AMPD3 ANGEL1 ANGPTL2 ANKIB1 ANKRD13A ANKRD40 ANKRD44 ANLN ANP32B ANXA4 AP3B1 APBB1IP APBB2 APH1B APIP APOD APTX ARAP1 ARHGAP17 ARHGAP19 ARHGAP21 ARHGAP22 ARHGAP23 ARHGEF1 ARHGEF10 ARL6IP6 ARL8A ARLN ARMCX6 ARPC5 ARRDC2 ASPA ASPRV1 ATF3 ATF7IP ATG12 ATG3 ATG4C ATL3 ATOX1 ATP10B ATP11A ATP5ME ATP6V0E1 ATRAID AZGP1 B2M BACE1 BAZ1A BAZ2B BBIP1 BBS9 BBX BCAS1 BCHE BCL2L12 BEST1 BHLHE41 BIN1 BKGD BLNK BMP7 BNIP2 BOK BRCA1 BRD7 BRMS1 BTBD16 C10orf90 C11orf71 C12orf76 C18orf54 C19orf18 C19orf38 C1GALT1 C1GALT1C1 C1orf122 C1orf198 C21orf91 C2orf68 C9orf85 CA14 CA2 CADM4 CALCOCO2 CAPN13 CAPN2 CAPN3 CARD8 CASC3 CASP1 CAT CAVIN1 CBFB CBR1 CCDC121 CCDC15 CCDC50 CCDC77 CCDC88A CCDC90B CCNB3 CCND1 CCNK CD164 CD22 CD55 CD68 CD74 CD82 CD84 CD9 CDC14B CDC14C CDC42EP1 CDC73 CDH19 CDH26 CDK2AP1 CDK5RAP2 CDK6 CDKAL1 CDKN1B CDKN1C CENPN CENPQ CEP104 CEP350 CEP44 CEP97 CERCAM CERS2 CETN3 CFL2 CFLAR CHADL CHD1L CHKA CHMP2B CHRAC1 CHST3 CHST6 CHURC1 CILK1 CIPC CKS1B CLCA4 CLCC1 CLDN11 CLDND1 CLIC4 CLIP4 CLK1 CLMN CLN5 CLN8 CLNS1A CMC4 CMTM5 CNDP1 CNDP2 CNKSR3 CNN2 CNP CNTN2 CNTNAP4 COA4 COL16A1 COL4A5 COL9A2 COL9A3 COMT COPS2 CPEB2 CPM CPNE2 CPOX CPPED1 CPT2 CREB3L2 CREB5 CRTC3 CRYAB CRYL1 CSF1R CSF2RA CSRP1 CSTF2T CTDSP1 CTNNA1 CTNNA3 CTNS CTPS2 CTSV CTTNBP2 CUEDC1 CUTC CX3CR1 CXorf38 CYB5R2 CYP20A1 CYP27A1 CYP2J2 CYP51A1 CYP7B1 CYTH1 CYTH4 DAAM2 DAD1 DAPK2 DAZAP2 DBF4B DBI DBR1 DDR1 DDX39A DEGS1 DENND11 DENND5A DEPDC7 DERA DHCR7 DHFR2 DHODH DHTKD1 DICER1 DIP2B DLC1 DMAC2L DMRT2 DNAJC1 DNAJC15 DNAJC3 DNM2 DOCK1 DOCK10 DOCK5 DOCK8 DOCK9 DPF2 DPY19L4 DPY30 DPYD DPYSL5 DRC8 DSEL DST DUSP22 DYNC1I2 DYNC1LI2 DYSF ECHDC1 EDIL3 EEF1B2 EEF1D EFCAB14 EFHD1 EFNA1 EFS EGLN3 EIF2D EIF3J ELAPOR2 ELOVL1 ELOVL5 EMC10 EMC2 ENDOD1 ENOSF1 ENPP2 ENPP4 ENPP6 ENTPD5 EPN2 ERAP2 ERBB3 ERBIN ERLIN2 ERMN ERMP1 ETFB ETFRF1 EVI2A EVI2B EXOC1 EXOSC8 FA2H FAM107B FAM114A1 FAM120C FAM124A FAM13C FAM149B1 FAM177A1 FAM178B FAM221A FAM222A FAM234A FAR1 FAXDC2 FBXO7 FCGR2A FCGR3A FCHO1 FEZ1 FGD4 FGF1 FGFR2 FIRRM FIS1 FLNB FLNC FMNL2 FMO5 FNBP1 FNTA FOLH1 FOXN2 FRK FRMD4B FRMD5 FRYL FUBP3 FUCA2 FUT8 FXR1 FXYD4 FYB1 FYCO1 FZD5 GAB1 GAB2 GABARAP GABPB2 GAL3ST1 GALC GALK2 GALNT10 GALNT15 GALNT6 GAMT GANC GARRE1 GATM GCA GCFC2 GCLC GCSH GEMIN8 GINM1 GJB1 GJC2 GLDN GLIPR2 GLTP GM2A GNA13 GNG8 GNPTG GOLGA7 GPBP1L1 GPD1 GPIHBP1 GPM6B GPR183 GPR34 GPR62 GPRC5B GPSM2 GRHPR GSN GSTP1 GTF2A2 GTPBP4 GUCD1 H2AC6 H2AJ H2AX H2AZ2 H2BC21 H3-3B HACL2 HADHA HADHB HARBI1 HAT1 HAUS6 HAVCR2 HBEGF HBP1 HCLS1 HDAC1 HEATR5A HEBP1 HEG1 HEPACAM HHATL HHIP HIBCH HIP1 HIP1R HK2 HLA-DMB HLA-DRB1 HMG20B HMOX1 HNRNPF HOMEZ HOXD1 HPN HPS5 HSD17B10 HSD17B3 HSD17B4 HSPA1A HSPA2 HSPE1 HTRA1 ICOSLG IFI16 IFIT2 IFNGR1 IFT88 IKBKB IKZF2 IKZF5 IL13RA1 IL6ST INPP1 INTS13 INTS14 INTS4 INVS IP6K3 IQGAP1 IRAK4 IRF2BP2 ISG20 ITCH ITFG2 ITGA2 ITGAV ITGB1 ITPKB ITPRID2 IWS1 JAM3 JKAMP JUP KANK1 KANSL1L KAT2B KCNH8 KCNJ10 KCNJ2 KCTD18 KCTD3 KDSR KEAP1 KIAA1755 KIAA1958 KIAA2013 KIF13A KIF13B KIF1C KIF2A KIF5B KIF6 KIZ KLF3 KLHL27 KLHL32 KLK6 KMT2C KNOP1 KRTCAP2 KTN1 LACC1 LACTB2 LAMP1 LAMP2 LANCL1 LAP3 LAPTM5 LARP6 LAT2 LAYN LBR LDB3 LDLRAD4 LDLRAP1 LEMD2 LGR5 LIFR LILRB4 LIPA LIPE LITAF LIX1L LLGL2 LMNA LMTK1 LPAR1 LPCAT2 LPXN LRP2 LRRC1 LRRC58 LRRC8D LRRCC1 LRRFIP2 LSM14A LSS LY86 LYAR LYPLAL1 LZIC LZTS2 MACF1 MAG MAGT1 MAL MAN2A1 MAN2A2 MAN2B1 MANEA MAP3K11 MAP4K4 MAP4K5 MAP6D1 MAP7 MARCKSL1 MBNL2 MBOAT1 MBP MCM7 MDM2 MDM4 MED11 MED14 MEGF10 MESD MFAP3L MFSD1 MGME1 MICALL1 MID1IP1 MINDY1 MITD1 MITF MKRN3 MLKL MND1 MNDA MOB3B MOBP MOG MOSPD2 MPC1 MPLKIP MPST MRPL48 MRPL53 MRPS28 MSH6 MSN MTFR1 MTG1 MTMR10 MTMR2 MTRR MTURN MTUS1 MVB12B MVP MYADML2 MYLK MYO1D MYO1E MYO1F MYO6 MYO9B MYOT MYRF NADSYN1 NAIP NBR1 NCAM1 NCAPD2 NCBP3 NCSTN NDE1 NDRG1 NDUFS7 NECAP2 NEK3 NEK7 NEK9 NELFE NENF NEO1 NFASC NFATC1 NFE2L2 NFYA NID2 NINJ2 NIPAL3 NIPBL NKAP NKD1 NKX2-2 NKX6-2 NOC3L NOL8 NOTCH1 NPC1 NPC2 NRBP2 NSL1 NSMCE1 NSMCE4A NSRP1 NT5C NT5C2 NT5DC1 NUDCD2 NUDT5 NUMA1 OARD1 OCLN ODR4 OFD1 OLIG1 OLIG2 OMA1 OMG OPLAH ORMDL2 OSBPL9 OTUD7B P2RX7 P2RY13 P4HA1 PACC1 PACS2 PADI2 PAIP2B PAK2 PALS1 PAPSS1 PAQR4 PAQR6 PAQR8 PARN PARP1 PATL1 PBLD PCBD2 PCBP4 PCSK6 PDCD10 PDCL3 PDE1C PDE4B PDE8A PDK4 PEDS1 PHF10 PHF8 PHGDH PHLDB1 PHLPP1 PHYKPL PI16 PICALM PIEZO2 PIGA PIGM PIGN PIGP PIGT PIK3C2B PIK3C3 PIK3IP1 PIR PKD2 PLA2G12A PLA2G4C PLAAT3 PLAAT4 PLD1 PLEKHB1 PLEKHF1 PLEKHG3 PLEKHG4 PLEKHH1 PLOD3 PLP1 PLPP1 PLPP2 PLXNB1 PLXNB3 PMP22 PNN PNPT1 POGLUT2 POLA1 POLD1 POLI POLK POMGNT1 POPDC1 POU2AF1 PPCDC PPDPF PPFIBP2 PPIB PPIF PPP1R14A PPP1R8 PPP2R1B PPP2R3A PPP2R3B PRAM1 PRDX4 PRELID3B PREX1 PRIMA1 PRKCQ PRKD3 PROX1 PRPF40A PRR18 PRR5L PRRG1 PRTFDC1 PSAT1 PSEN1 PSME1 PSME4 PSPH PTGDS PTMA PTP4A2 PTPDC1 PTPRC PTTG1IP PXK PYCR2 QDPR QKI RAB21 RAB9A RAD51B RAI14 RAP1A RASAL3 RASGRP3 RASSF2 RB1 RBL2 RBM28 RBP7 RCBTB1 RCBTB2 RCL1 RDX RECQL RECQL5 REEP3 RELL1 REST REXO2 RFC1 RFTN2 RFXANK RGCC RGS1 RGS10 RGS18 RHBDD1 RHBDL2 RHOA RHOB RHOG RHOU RIN2 RIT1 RNASE1 RNASET2 RNF114 RNF125 RNF13 RNF130 RNF141 RNF213 RNH1 RO60 ROCK1 RP2 RPL11 RPL39 RPS27L RPS6 RRBP1 RSRP1 RTKN RTP4 RTRAF RTTN S100B S1PR5 SALL1 SAP30 SAR1B SASH1 SCARB2 SCCPDH SCD SCD5 SCRG1 SDE2 SEC11C SEC22C SEC61A2 SECISBP2L SELENOP SELPLG SEMA3B SEMA4D SEMA6A SENP7 SERF2 SERINC5 SERPINB1 SERPINB6 SETD9 SFR1 SFT2D1 SFTPC SGCB SGCE SGK1 SGK2 SGK3 SGMS1 SH3BP4 SH3D19 SH3GLB1 SH3PXD2A SH3TC2 SHC4 SHISA4 SHPK SHROOM1 SHROOM4 SHTN1 SIRT2 SLAIN1 SLC12A2 SLC12A9 SLC13A3 SLC22A15 SLC22A23 SLC25A1 SLC25A13 SLC27A1 SLC27A6 SLC31A2 SLC35A5 SLC35B2 SLC35B3 SLC35D2 SLC35E3 SLC38A12 SLC38A9 SLC39A11 SLC44A1 SLC45A3 SLC48A1 SLC4A2 SLC5A11 SLC71A1 SLC9A9 SLCO1A2 SLCO3A1 SLF2 SLTM SMAD9 SMARCA5 SMARCC1 SMARCE1 SMC4 SMIM7 SMOC1 SNAP23 SNRPG SNX1 SNX18 SNX19 SNX22 SNX24 SNX29 SNX30 SNX4 SNX5 SNX6 SOS2 SOX10 SP1 SP110 SPACDR SPAG9 SPART SPATA13 SPATA6 SPG11 SPG21 SPOCK3 SPP1 SPRTN SPSB1 SPTLC1 SPTLC2 SREBF1 SS18 ST6GALNAC3 STAG2 STAG3 STAMBP STK39 STX16 STX17 STX18 STX2 STX4 STXBP3 STYX SUMF1 SUSD3 SVIP SYNE3 SYNGR2 SYNJ2 SYPL1 SZRD1 SZT2 TAF12 TALDO1 TARS1 TARS3 TBC1D12 TBC1D2 TCF12 TCFL5 TCP11L2 TDRD3 TESK2 TF TFEB TGDS THAP9 THBS2 TIMP2 TIPARP TJAP1 TJP1 TJP2 TLN1 TLR1 TLR3 TMBIM1 TMBIM6 TMC6 TMC7 TMC8 TMCC3 TMED10 TMED5 TMED7 TMEM123 TMEM125 TMEM140 TMEM144 TMEM165 TMEM168 TMEM170A TMEM179B TMEM209 TMEM256 TMEM38B TMEM42 TMEM59 TMEM63A TMEM64 TMEM87A TMEM98 TMTC2 TMTC4 TMX1 TMX2 TNS1 TOB1 TOR1AIP1 TP53INP2 TP53TG5 TPP1 TPPP3 TRA2A TRAF1 TRAF3IP3 TRAFD1 TRAK2 TRAM1L1 TRIM59 TRIP11 TRIP4 TRPM6 TRPV1 TSC22D4 TSEN15 TSEN54 TSGA10 TSPAN15 TSPAN31 TSPAN8 TST TTC32 TTC7A TTF2 TTLL4 TTLL7 TTYH2 TWF1 TWSG1 TXNIP TYMS UACA UAP1L1 UBE2D3 UBE2E1 UBE2F UBE2J1 UBL3 UBXN2A UFD1 UFL1 UFSP2 UGT8 UNC5B UNC5C UPF3A USP16 USP40 USP54 UTP20 VAMP3 VBP1 VCF2 VEZF1 VRK2 VWA1 WASF2 WASHC4 WASHC5 WDFY2 WDFY4 WDR20 WDR45B WIPF1 WNK1 WSB1 WWC3 WWOX WWP2 YBX1 YES1 YIF1A YWHAQ ZBED3 ZCCHC24 ZCWPW1 ZDHHC20 ZDHHC9 ZEB2 ZFAND3 ZFP36L2 ZFP62 ZFYVE16 ZHX2 ZKSCAN1 ZNF100 ZNF146 ZNF24 ZNF260 ZNF326 ZNF397 ZNF404 ZNF462 ZNF471 ZNF480 ZNF488 ZNF518A ZNF532 ZNF536 ZNF571 ZNF572 ZNF619 ZNF621 ZNF644 ZNF652 ZNF664 ZNF708 ZNF775 ZNF83 ZNHIT6 ZZZ3
